Gene lists read by software from the paper's tables and supplementary files (Rummagene). Names were converted to human gene symbols, whatever the organism studied; row order is not kept.

Genes (104): ACSS3 ACYP2 ANGPTL2 ANKH AP3M2 ARL5B ATG4A ATRN BLMH C19orf25 C5orf22 C6orf132 CCDC85C CDK17 CHD4 CHKA CIRBP CLIC5 CNTROB CRYAB CSTF2 DBNDD1 DCAF5 DOCK9 DPY19L2 DTNA EHF ELMO2 FLYWCH1 FRS2 GINS3 GLS GTSE1 ID1 IFT172 IGDCC4 KCNE4 KLF4 LEPROT LIN7A MAFF MED14 MEOX1 MFAP5 MGRN1 MT1F NABP1 NAMPT NUFIP2 OGG1 OSER1 PCDH7 PCOLCE2 PCSK1N PEX26 PFKFB2 PGAM1 PKP4 PLAGL1 PPFIA1 PPP1R16A PSG3 PURB PXK RAD1 RASEF RGCC RGS17 RNF144B RPAIN RPGR SAMD10 SAP30L SCD SCIN SESN1 SKA2 SLC25A4 SLC2A3 SLC30A1 SLFN11 SMIM15 SMIM19 SNAP25 SPAG7 TANC2 TCF3 TM7SF3 TMEM109 TMEM184B TOB2 TOLLIP TP53INP1 TSG101 UGT2B28 USP31 WDHD1 XPNPEP3 ZBED11 ZC3HAV1 ZDBF2 ZDHHC6 ZNF652 ZZZ3
Column: pone.0186906.s002.xlsx-table_D-Unnamed_2
Caption: Our SVM models were built using gene expression (https://www.ncbi.nlm.nih.gov/geo/query/acc.cgi?acc=GSE32474) (see also Table A in **S2 File**)  Supporting information with additional tables.Table A. Expression values of gene probes (Affymetrix_U133_2.0_plus) for the NCI-60 cell lines.Table B. Sensitivity (GI50) of NCI-60 cell lines to seven chemotherapeutic drugs.Table C. Ranking of probe (feature) weights for employed in the recursive feature elimination (RFE) process for the prediction of carboplatin sensitivity.Table D. Probes associated with optimal predictive accuracy for 7 chemotherapeutic drugs.Table E. Several of the most informative genes predictive of carboplatin sensitivity have been directly or indirectly implicated with apoptosis.Table F. Comparison between predicted response rates of ovarian cancer patients to 7 chemotherapeutic drugs and response rates as reported in the literature.(XLSX)  Click here for additional data file

Genes (10): ARL5B DBNDD1 ELMO2 ID1 NAMPT PCSK1N PURB PXK RPGR TMEM109
Column: pone.0186906.s002.xlsx-table_E-Unnamed_1

Paper: PMC5658085
